Paper: PMC8131287
Gene lists read by software from the paper's tables and supplementary files (Rummagene). Names were converted to human gene symbols, whatever the organism studied; row order is not kept.

Column: 10822_2021_Article_385.nxml--Guest
Caption: the computed free energies of pulling (REUS), as well as correction terms for the FM-MP**2**  Average binding free energies \documentclass[12pt]{minimal} \usepackage{amsmath} \usepackage{wasysym} \usepackage{amsfonts} \usepackage{amssymb} \usepackage{amsbsy} \usepackage{mathrsfs} \usepackage{upgreek} \setlength{\oddsidemargin}{-69pt} \begin{document}$${\Delta }G^{{{\text{bind}}}}$$\end{document}ΔGbind [\documentclass[12pt]{minimal} \usepackage{amsmath} \usepackage{wasysym} \usepackage{amsfonts} \usepackage{amssymb} \usepackage{amsbsy} \usepackage{mathrsfs} \usepackage{upgreek} \setlength{\oddsidemargin}{-69pt} \begin{document}$${\text{kcal}}/{\text{mol}}]$$\end{document}kcal/mol] for the three parameter sets used here as compared with the experimental binding free energies. G5N is the unprotonated and G5P is the protonated G5. G5* is the binding free energy after applying the \documentclass[12pt]{minimal} \usepackage{amsmath} \usepackage{wasysym} \usepackage{amsfonts} \usepackage{amssymb} \usepackage{amsbsy} \usepackage{mathrsfs} \usepackage{upgreek} \setlength{\oddsidemargin}{-69pt} \begin{document}$$pK_{a}$$\end{document}pKa correctionsG1G2G3G4G5NG5PG5*G6G7
Genes (5): C6orf47, MSH5, CLIC1, BAG6, PRB3
